Gene lists read by software from the paper's tables and supplementary files (Rummagene). Names were converted to human gene symbols, whatever the organism studied; row order is not kept.

Genes (7): BMP1, BMP2, CRIM1, BMPR2, BMP8A, BMPR1A, BMPR1B
Column: jcmm0015-2297.nxml--Putative_structural_genes_gene_targets_of_miRNAs
Caption: on the same days that the phenotypic response to AgNPs was determined (Fig. 4). **Tables 1**  Regulatory genes (transcriptional factors) and selected structural genes regulated by overexpression of miRNAs in control cells grown in the presence of osteogenesis I and II growth mediaBMP1BMP2BMPR1BBMPR2CRIM1BMPR1ABMP8A

Paper: PMC3822941
